Paper: PMC5759311
Source: Rummagene, which extracts columns of genes from supplementary tables. Genes are given as human symbols even where the study used another organism, and not in the table's order.

Column: v1.xml-Table_1-Gene
Genes (9): ANGPTL4, CDC42EP1, H4C11, IFI44L, ITIH4, LAMP3, LRRC55, OAS2, TMEM215
